Paper: PMC11740424
Source: Rummagene, which extracts columns of genes from supplementary tables. Genes are given as human symbols even where the study used another organism, and not in the table's order.

Column: 12859_2024_Article_6029.nxml-Table_1-Gene
Genes (6): CD2AP, CR1, FERMT2, NYAP1, SLC24A4, SORL1
